Gene lists read by software from the paper's tables and supplementary files (Rummagene). Names were converted to human gene symbols, whatever the organism studied; row order is not kept.

Genes (12): IGF2BP1, SNAP29, SQSTM1, OPTN, TAX1BP1, ABCC1, NBR1, MAP1LC3A, HAX1, STX17, ATG5, VAMP8
Column: 18_2025_5604_MOESM1_ESM.pdf-6-Unnamed_0

Paper: PMC11889316
